Source: Rummagene, which extracts columns of genes from supplementary tables. Genes are given as human symbols even where the study used another organism, and not in the table's order.

Genes (143): AGBL2, AGBL4, ALDH2, ALDH4A1, ALDH5A1, ALDH6A1, APP, ASTL, ATP1A1, ATP1B1, BOC, CACNA1B, CACNA1I, CCNQ, CD36, CHRFAM7A, CHRNA3, CHRNA6, CLCN3, CLCN7, CNGA3, CNGB1, CNTNAP2, COX7A1, CPA2, CPA3, CPA4, CPB1, CPD, CRB1, CSNK1G2, CSPG4, CUBN, DHX9, DSCAM, DSCAML1, EFHB, EFHC2, EPPIN-WFDC6, ETNK1, FAAH2, GABRA6, GLRA1, HCN3, HDAC4, HPGDS, IGSF9, KCNA1, KCND2, KCNH1, KCNH2, KCNH8, KCNK18, LIMS1, LMO1, LPP, LRMDA, MAPK1, MAPK14, MAPK15, MARCHF2, MARCHF3, MARCHF5, MARCHF6, MEAK7, MFSD1, MRPS12, NALCN, NLK, NOS1, NPTN, NR1D2, NR1H3, NR1I2, NRCAM, OPN4, PABPN1, PAPLN, PLCB4, PLPBP, PPP3CA, PPP3R1, PRDM1, PRICKLE2, PRKG1, PUM2, RAB30, RAB32, RAB35, RAB8A, RAPGEF1, RAPGEF4, RASGEF1B, RGL1, RORB, RPL37, SCARB1, SH3GL3, SLC12A2, SLC12A3, SLC12A4, SLC12A8, SLC12A9, SLC13A2, SLC24A3, SLC25A4, SLC2A7, SLC2A8, SLC33A1, SLC37A2, SLC7A1, SLC7A14, SLC7A4, SLC7A5, SLC7A6, SLC7A7, SLC7A8, SLC7A9, SOS1, SPNS1, SRPK3, STARD7, STX16, STX17, STX1A, STX5, STX6, STX7, STX8, SYN3, TES, TLL1, TMTC3, TNRC6C, TOP1, TSNARE1, UBE3A, UNC13A, USP9X, VTI1A, WHRN, YEATS2, YEATS4
Column: Table_3.XLSX-Drosophila_genes-Human_gene
Caption: Click here for additional data file

Genes (159): AGBL2, AGBL4, ALDH2, ALDH4A1, ALDH5A1, ALDH6A1, ALDH7A1, APP, ASTL, ATP1A1, ATP1B1, BOC, CACNA1B, CACNA1I, CCNQ, CD36, CHRFAM7A, CHRNA2, CHRNA3, CHRNA6, CLCN2, CLCN3, CLCN7, CNGA3, CNGB1, CNTNAP2, COX7A1, CPA2, CPA3, CPA4, CPB1, CPD, CRB1, CSNK1G2, CSPG4, CUBN, DHX9, DNM1, DSCAM, DSCAML1, EFHB, EFHC2, EPPIN-WFDC6, ETNK1, FAAH2, GABRA6, GAD1, GLRA1, GNAO1, GOSR2, GRIN2D, HCN3, HDAC4, HPGDS, IGSF9, KCNA1, KCND2, KCNH1, KCNH2, KCNH8, KCNK18, KCNMA1, KCNT1, LIMS1, LMO1, LPP, LRMDA, MAPK1, MAPK14, MAPK15, MARCHF2, MARCHF3, MARCHF5, MARCHF6, MEAK7, MFSD1, MRPS12, NALCN, NLK, NOS1, NPTN, NR1D2, NR1H3, NR1I2, NRCAM, NSF, OPN4, PABPN1, PAPLN, PLCB4, PLPBP, PNPO, PPP3CA, PPP3R1, PRDM1, PRDM8, PRICKLE2, PRKG1, PUM2, RAB30, RAB32, RAB35, RAB8A, RAPGEF1, RAPGEF4, RASGEF1B, RGL1, RORB, RPL37, SCARB1, SCARB2, SCN8A, SH3GL3, SLC12A2, SLC12A3, SLC12A4, SLC12A8, SLC12A9, SLC13A2, SLC24A3, SLC25A4, SLC2A7, SLC2A8, SLC33A1, SLC37A2, SLC7A1, SLC7A14, SLC7A4, SLC7A5, SLC7A6, SLC7A7, SLC7A8, SLC7A9, SOS1, SPNS1, SRPK3, STARD7, STX16, STX17, STX1A, STX5, STX6, STX7, STX8, SYN3, TBC1D24, TES, TLL1, TMTC3, TNRC6C, TOP1, TSNARE1, UBE3A, UNC13A, USP9X, VTI1A, WHRN, YEATS2, YEATS4
Column: Table_2.XLSX-Epilepsy-related_fly_genes-Human_orthologue; Table_1.XLSX-Epilepsy-related_fly_genes-Human_gene
Caption: Click here for additional data file

Genes (84): ADGRV1, ADRA2B, ALDH7A1, ALG13, AP3B2, ARHGEF9, ARV1, ARX, CACNA1H, CACNB4, CAD, CASR, CERS1, CHD2, CHRNA2, CHRNA4, CHRNB2, CNTN2, CPA6, CSTB, DOCK7, EEF1A2, EFHC1, EPM2A, FGF12, FRRS1L, GABRA1, GABRB1, GABRB3, GABRD, GABRG2, GAL, GNAO1, GOSR2, GRIN2B, GRIN2D, GUF1, HCN1, ITPA, KCNA2, KCNB1, KCNC1, KCNC2, KCNMA1, KCNQ2, KCNQ3, KCNT1, KCTD7, LGI1, LMNB2, NAPB, NECAP1, NHLRC1, PCDH19, PIGA, PLCB1, PNKP, PNPO, PRDM8, PRICKLE1, PRRT2, SCARB2, SCN1A, SCN1B, SCN2A, SCN8A, SCN9A, SIK1, SLC12A5, SLC13A5, SLC1A2, SLC25A12, SLC25A22, SLC2A1, SLC35A2, SLC6A1, SPTAN1, ST3GAL5, STX1B, STXBP1, SZT2, TBC1D24, WWOX, YWHAG
Column: Table_1.XLSX-Human_epilepsy_genes-Human_gene
Caption: Click here for additional data file

Paper: PMC9978166
